Paper: PMC7643775
Source: Rummagene, which extracts columns of genes from supplementary tables. Genes are given as human symbols even where the study used another organism, and not in the table's order.

Column: mjhid-12-1-e2020071.nxml--Percents_of_MPs_microL
Caption: in the TDT and NTDT groups were significantly higher than those in the controls (**Table 2**)  Percent red blood cell; RBC (Glycophorin A; GPA), platelet (CD41), endothelium (CD31, 144) and white blood cell (CD11b, CD45) microparticles (MPs) in transfusion-dependent thalassemia (TDT) subjects, non-transfusion-dependent thalassemia (NTDT) subjects, and controlsMean ± SEGPACD41CD31CD144CD11bCD45
Genes (5): PTPRC, ITGA2B, CDH5, PECAM1, GYPA
